Source: Rummagene, which extracts columns of genes from supplementary tables. Genes are given as human symbols even where the study used another organism, and not in the table's order.

Genes (2298): LPL, HSP90B1, CYTIP, ABCB7, LRRK2, SLCO3A1, RREB1, TNFAIP6, RPL35, KIF5B, RAB11FIP1, SLK, SRSF6, PLPP3, CUL1, CAPN7, HS3ST3B1, ATP8B4, PADI4, EIF2S2, ZFHX3, ANKRD44, RPL13, STK17A, ZHX2, SERPINB9, GINM1, RFX2, PTK2, POLR2E, UBE2N, SFMBT2, TATDN2, SLC22A23, MPZL3, RMND5A, PICALM, GLT1D1, DCAF8, RAP1A, NINJ1, TACC1, GSN, SEC62, TAMALIN, GAPDH, TMBIM1, UBR5, TRIP12, NUCB1, HLA-B, LIMK1, RPS28, CCL23, NFKB1, FAR1, NSD3, LRRFIP1, TRA2B, NEK6, RUVBL1, TOB1, FUCA1, RAB8B, SEC24B, NFKBID, TLE4, PHF21A, UBE2W, STXBP3, SUDS3, RPL36AL, CHMP4B, DOCK9, POLR2B, CDC42EP3, BRD2, RMDN3, PJA2, H3-3A, CAMK1D, ACSL1, EPB41, FBXL18, TNF, DRAM2, JARID2, CDKN2D, ARID4B, GSTP1, JAZF1, CNIH1, EIF4A3, PLA2G15, TUBB3, SNX18, ASMTL, PSTPIP2, NACC2, GOLGA4, PPP1R18, CXXC5, SUMO1, DYRK1A, LYSET, RAP1GAP2, SLC2A3, ARGLU1, TMEM208, MAPK8IP3, EIF2B3, ZCCHC7, ATP6V1F, USP6NL, NRIP1, ACOT2, ATP6AP2, RPL14, SSR4, PIK3C2A, BHLHE41, FAM107B, H2AZ1, ZFP36L2, RIF1, CST7, N4BP1, HEXB, HDAC4, MBD2, CALCOCO2, BLTP3B, ANKHD1, PITPNB, RNF111, PHF20L1, MED30, ARRB2, HSP90AA1, CPVL, STK38L, GNAQ, ATP13A3, DENND5B, PPP4C, KDM3B, AIP, SMURF1, PSENEN, BACH2, QKI, SETX, VAV2, EVI2A, NUBP1, VAPA, SLC9A9, FTL, CAMKK2, RFX3, ST3GAL2, SYTL3, BIRC3, CREB1, SPTLC2, CFP, RPL5, AGO4, MAP2K4, IQGAP1, KLF2, ITSN1, TNRC6C, CTSB, TESK2, NIN, EIF2AK2, ARL8B, CSNK1G3, APOE, IFI44, SENP6, STK38, CSTB, LYN, EXOC2, ITGAV, FXR1, PEX14, MICAL3, TMX4, FAM8A1, IER3, NUMB, RAB5IF, IFNAR1, KDM5B, NR4A3, ZCCHC2, VMP1, ID2, PIK3R1, ADGRE5, EEIG1, RASSF5, OTUD5, MPP7, CHSY1, SRGN, RFLNB, EBF1, ZFC3H1, PPM1L, PIGG, SSH2, PXK, RAB3GAP2, HIPK3, PDK3, ABCC3, GPR160, C1orf56, SLC25A36, RC3H1, PLEKHA6, PTEN, UBASH3B, EPB41L1, PDGFC, CYBA, SDF2L1, WHAMM, GALE, STT3B, GNB4, BASP1, R3HCC1L, TM9SF2, KCMF1, NCOR2, MT-ATP8, GNA12, UQCR10, YWHAQ, ST8SIA4, MRPS12, COTL1, CDC27, AKR1C3, FKBP5, SESN3, ITGA5, UBE3A, AP2S1, NDEL1, CHST15, NDUFA13, YBX1, AVL9, H2AC6, CDC42SE1, SSRP1, ERO1A, ZMAT3, ECHDC3, SLC25A53, RTN3, ZBP1, KLF7, MT-ND1, FNBP1, CYTH4, RAD23A, STAG2, MBP, GLS, COMT, ALDH1A2, SENP5, CALM2, TUBA4A, CLK1, ARSG, CMTM3, ZMYND11, SPPL2A, UBE2B, H3-3B, METTL9, THRA, OSTF1, CLTC, COPA, OGA, ME3, NCOA2, HES4, GLUL, RARA, HLA-E, DNAJC1, ARHGEF12, ARL5B, MTMR6, SLC16A7, CHP1, TMEM245, SMYD3, COMMD5, RGS2, SETBP1, MT1G, CALR, IFIT2, TRA2A, CCL7, RPS27, RPS26, HIVEP3, LIMK2, CCT6A, SCAF4, EWSR1, DNAJB1, WAC, MAPKAPK2, AURKAIP1, CHUK, BHLHE40, MGAT5, CD2BP2, BIRC6, CDC37, GIPC1, ZEB1, SEMA4B, THOC7, IFIT5, ADK, HIP1, IL10RA, ETF1, HECA, PIM2, RIOK3, MACO1, NUP88, CD163, TLE3, AHNAK, HMGB2, C9orf72, DAPK3, ASH1L, ZNF431, PTP4A2, TMED9, FOSB, TBC1D23, NPHS1, SNTB2, GRK5, CACUL1, YY1AP1, SLC25A37, PSMB6, SFMBT1, CA5B, CELF2, PROK2, PLEKHG1, ISG15, CD55, DDX60L, GBP2, IFNAR2, NME1, DYNLL1, NEMF, ABHD13, USP47, GMNN, ADAM19, CCDC6, RGS18, CD69, PITPNC1, RASA3, SLC9A7, FOLR2, PARP15, PHYKPL, CLN8, NDST2, KMT2E, AKAP13, ECE1, AGO1, FIG4, TFDP1, CCL20, SP3, RPS2, PEAK1, FAM76B, ARRDC2, ZZEF1, INPP4A, NAA20, FCGR3B, TNFRSF1B, AGO2, NUP98, TAX1BP1, CD59, IL17RA, CD302, MCRIP2, VIM, GPAT3, FRMD4B, NSD1, SRC, SLC49A4, ABCC1, SIN3A, RAB8A, PDIA6, CCDC88C, SIGLEC5, PCBP2, PELI1, ELF2, ABR, ARAP2, TMCC3, TRIM38, PKM, MEGF9, PLAA, GTF2I, RAPGEF6, RAPGEF1, KLF4, SLC43A2, SSH1, PTPN2, ACTG1, WDR74, PARP8, CDK17, PPP1R12B, COX7B, CCDC91, COX7A2, BRWD1, TXNIP, RUNX1, TNRC6B, NCOR1, CD5L, AP3M2, RAB30, SSBP2, NABP1, CST3, PLEKHB2, STRBP, ARLN, PSME3IP1, IGFBP2, TRAF3IP3, SLC9A1, ETS2, DGKD, IPO9, SRPK1, ECPAS, SPPL3, CDK12, ADAM28, PPP6R3, GRK3, RNF13, GRK2, MAP4K3, BANK1, CORO1A, SMCHD1, ULK1, OLR1, MCF2L2, CALHM6, EPB41L3, SLC15A4, TMEM164, PTTG1IP, ARID1B, SUMO2, RRAS2, SNRPA1, PMP22, NOCT, SBDS, OPA1, PIK3CA, SHPRH, PLEKHM1, ANKRD36C, NEDD9, RANBP2, RPL23, FILIP1L, SAXO1, RAP1B, CCL13, SAMSN1, DOCK4, LCP1, RPS14, LIMD2, MALT1, N4BP2L2, YTHDC1, JMJD1C, TPI1, HSPA1A, TMEM41B, NET1, STAC, IQSEC1, RPSA, SELENOW, HPCAL1, DCP2, ARHGAP24, SNAPC1, EEF1D, UBAC1, HRH1, SRSF11, PPP1R16B, ADSL, UFM1, SNX9, ZEB2, PPCDC, B4GALT1, ARB2A, SMAP2, EP300, SETD2, RGS1, TANGO2, ALPK1, TIAM1, COX17, MTSS1, CCRL2, CNOT4, SLC9D1, ASAP1, CD48, MBTD1, CSGALNACT1, CSNK1A1, NRF1, FGD3, CUL5, LCP2, SRGAP2C, POM121, ELL2, INSIG2, ADAM9, SULT1A1, PSME4, ANAPC11, KDM7A, MRNIP, TBC1D15, PHF3, DDX21, MAP1LC3A, ADCY3, PRKCB, PCED1B, DENND1B, TXN, OSBPL9, KDM5A, MT-ND6, CFL1, TCF7, C1orf162, MKNK2, VAMP2, SOCS1, ISG20, UBA2, RPRD1A, ARHGAP15, CEP95, PLXNC1, ADM, RNF149, CHMP1B, UBQLN1, RPS3, AQP9, OSBPL8, CCSER1, LARP4, SNN, PARP14, SERINC1, ADAM8, FYN, CTSH, CYB5R4, SELENOS, CAPZA1, PLD3, STX11, MS4A4A, FAM117A, PNPLA8, SUB1, CDC73, YPEL5, ATP1B3, IKZF1, PACS1, LMTK2, TMEM123, VEZF1, HSD17B11, PCNX1, MAP3K1, EEF2K, TBC1D9, EHD1, YAF2, RBM26, NFE2L3, SCAF8, GNG7, EIF4G3, AFF4, MAF, CLEC4E, ATOSA, NLRP3, PDXK, RHBDD2, SESN2, BTD, ITPR1, ZNF326, ARHGEF7, MAP3K8, DENND3, TBXAS1, EIF3E, DDX3X, HNRNPM, SLMAP, PPP1R3B, PTPRE, C8orf76, FBP1, DDIT4, CCL18, TBC1D8, KIF1B, PID1, RO60, LONRF1, SCAND1, TUBB2A, PHC3, ZNF655, PAN3, LGALS2, SH2B3, CPD, BRK1, TENT4A, PDE7A, PAFAH1B2, TMED3, SLC23A2, MRPS7, ARMC8, LMBRD1, IL1RAP, SERF2, WWOX, PPP3CA, NDUFA2, KPNA4, ZNF516, COX6B1, NPEPPS, ARID1A, RAB3IP, PNISR, MON2, REPS1, NUP153, CYFIP2, PPP1R12A, GCC2, FNDC3B, ICAM1, PPP4R2, ATP2A3, GALNT3, MKRN1, S100A6, OSBPL10, SULF2, SCCPDH, RALY, MRPS34, ILKAP, CTNNB1, MAML3, CYBB, DBI, HTT, PRDM2, SLC38A6, DLST, SLC16A3, UBN2, CEP85L, SRSF4, RUBCNL, TC2N, USP24, MLF2, GALNT7, GDF15, MT-CO2, EMP1, ADIPOR1, BTG1, AGO3, AP3S1, CSF3R, CBFB, ELF1, MICU2, RPL19, UPF3A, TECPR2, COX7C, MT-ATP6, RPS6KC1, HMGN1, MMP9, IL1B, TRIM8, VAT1, NRP1, MAP3K7, ADPRS, ERGIC1, MRPL41, STX3, MXI1, HSP90AB1, EIF4E3, PACSIN2, KCTD20, USP34, POGZ, CCNI, WDFY3, KLHL2, MYO5A, PABPN1, UBA6, TRIM26, AOAH, MAX, MCTP2, SERINC3, SQSTM1, WDR91, CUX1, TRPM7, PDE4B, CLTA, CARD16, CLASP2, CMSS1, FUCA2, NCEH1, TPP1, NR3C1, MYH9, STAU1, FAM133B, BCL2, SKAP1, MARCO, UHMK1, PIK3C3, PPM1A, PTGS2, UBAC2, PPP4R3A, COP1, FOS, ORMDL2, TNFSF13B, RELCH, USF3, NFKBIA, APOC2, MTCH1, TMEM131, MBTPS1, ABHD2, HELZ, NAP1L1, PPP2R5A, GATAD2B, PPM1B, PPFIA1, NUP210L, LAMTOR2, CAMTA1, TJP2, TAOK3, DECR1, TXN2, IDI1, TPT1, WASF2, SF1, PPIB, AHR, AKNA, SGMS1, SCN1B, ADGRG3, CAMK4, EIF5A, NAPB, HIVEP1, ANP32A, DMXL2, STAT5B, FRY, GABPB1, CMC2, RYBP, SHKBP1, PSMB9, ATF2, IFT20, RHOU, MIER1, VPS4B, GUF1, BRI3, FOXO3, ELMO1, KIAA0232, MYL6, ATP5F1C, NADK, SELL, TNFSF12, SRPK2, ARIH2, NHERF1, CAPG, TRPS1, TSC22D3, TCF4, EXOSC3, NAMPT, PCBP1, TNRC6A, RALGPS2, CKAP4, LUC7L2, BTAF1, FRMD4A, MCL1, SH3KBP1, CERT1, YBX3, UQCRH, YPEL3, GADD45G, KHDC4, MMP7, CHCHD10, TIPARP, LARGE1, XPO6, SURF2, GATAD2A, HLA-DRB1, RPS13, UBC, U2SURP, TET3, HAPSTR1, MTA3, HNRNPH1, SYNJ1, GTF2E2, SETD5, RABGAP1L, PLEK, SAMD4B, PRKCQ, COMMD6, CYLD, SH3BGRL3, MARCKSL1, MAPK1, USP25, RBM47, ZRANB2, CARD11, RAB11FIP2, PBDC1, UCHL1, ITSN2, ELOVL5, TUT7, MGAT1, RB1CC1, BBLN, DNAJC5, RAB13, TPMT, SLC66A2, RPS10, EVI5, LYZ, SLC7A1, SLA, ESYT2, PHF20, RPL32, WASHC4, RPAP3, MT-CO1, SRGAP2, USP12, FRYL, ATP11B, ARL4C, GTPBP1, SSR3, IVNS1ABP, METRNL, SLC9A8, DIAPH2, PDE4A, MYSM1, DST, CHD4, PHF8, PRDM1, POLB, TNKS, HNRNPH3, TMEM192, ST3GAL5, POLD4, ZNF331, RND3, PPDPF, SIAH1, VSIR, NMB, SVIL, ZMIZ1, MAPK14, MESD, ANAPC16, TBL1XR1, LRCH1, CRIP1, INTS6, ATAD2B, PITPNA, SEMA4A, SUPT5H, LCOR, DPYD, SSU72, RAB27A, MCEMP1, CSTA, REL, STARD4, YTHDF3, HAMP, REV3L, PTK2B, MYLIP, E2F3, ABRACL, STK10, SLC48A1, GGCT, SLC4A7, EIF4B, LTA4H, CD58, ARID3A, GPBP1L1, ALOX5AP, SNX13, NPC2, C11orf96, HMGN3, MS4A6A, RPS15, VAV3, IPCEF1, COMMD10, USP4, APPL2, PLAAT4, SOD2, ITGB2, INPP4B, XRN1, CTBP1, PDK1, VCL, PIAS1, SPATS2, MXD1, PDE3B, NFIL3, CMTM6, YWHAZ, PIP4K2A, BBX, ROCK1, TSPAN4, CD81, CDK13, GIMAP4, MDM4, TULP2, SIPA1L1, BCL3, BCLAF1, PI4KA, MS4A1, ADD1, LNPEP, TMEM117, DOT1L, PNRC1, SLC38A1, MGMT, UVRAG, ACYP2, KLF9, ZBTB43, ARRB1, HNRNPC, NDUFA9, ZNF654, NCF1, DNAJC3, PIK3AP1, RELL1, PPHLN1, NUP58, SLC45A4, ATP6V0A1, SLC16A10, PPARD, TYK2, UBP1, CCND3, AAK1, MSI2, RGS10, CEBPB, SKAP2, RCOR1, CRYBG3, NSMAF, PUM1, EVI2B, EXT1, DIAPH1, VCAM1, NFKBIZ, EAPP, THBS1, DOCK11, PFN1, PARP4, FOXN2, CSF2RA, IFNGR1, ATOX1, ZDHHC18, FPR2, PXN, MAP2K3, NAAA, FOXP1, ARHGAP25, SLC1A5, SH3BP2, TOMM40, BCL11B, JADE3, CPSF6, ADORA2A, RGL4, TFPT, DAZAP2, PCMTD1, NAA50, AEBP2, KLF10, EMB, TLK2, FCER1G, PTPRJ, CPEB2, PFKFB3, INPP5A, LYST, CALM1, HIPK1, UTY, ELL, DENND11, NPAT, STK4, AKIRIN2, PIK3CB, GOLGA7, CREBBP, DSC2, ACTR2, HCLS1, RPS5, UBE2D2, ANKRD17, S100A11, CYP27A1, BCAP31, SOS2, HBP1, FAM174A, TNIP1, LENG9, RALGAPA1, RNF138, IL15, FBXO11, PPP3R1, CIRBP, SSB, G0S2, TLR4, TNKS2, ZNRF2, HMGA1, USP15, TPRG1, MYO1E, FBXL4, TREM2, CYTH1, PLOD3, CSF1, NOD2, CXCR4, SP140, EIF4EBP1, SLC1A3, RASGEF1B, TTYH3, PATL1, SKI, EIF2AK3, B4GALT5, NIPA2, VPS13A, SEPHS2, RAB1A, CEMIP2, CFD, STK24, HNRNPK, BIRC2, SPOPL, JUNB, CGGBP1, HNRNPA3, TRANK1, RAB31, TMEM223, LRRFIP2, CTSA, COLEC12, VPS13C, NFIA, EEIG2, CHI3L1, PRDX1, USP7, GPCPD1, EPS15, ARL4D, DENND5A, BTBD9, STRAP, MECP2, MED13, INPP5D, IDH1, DOCK5, BCL2A1, CD300E, RNF38, PTPRC, RBM39, ZNF10, EFR3A, SGK3, NONO, SGPP1, KAT6A, MEF2C, SIRPA, AFF1, GGNBP2, ASAH1, ISOC2, CTSS, KDM3A, STYXL1, ATG2A, DHX36, UBE2Q2, ARAP1, AKT3, ANKRD13A, FNDC3A, KLF3, CLPP, SMAD3, PDE4D, ARPC3, TIGAR, WDR26, TTC28, MEF2A, IL4R, MAGT1, TFEB, ATXN7, SETD3, TAOK1, ATXN1, CD83, TBC1D7, FBXO34, ELOB, GALNT1, ABI1, TRIM22, CD44, ADGRE2, FOSL2, GMFG, PTBP3, EHD4, NR4A1, FCN1, TIMM13, THBD, WIPF1, GLO1, AGTPBP1, UBE2H, MEF2D, LGALS3, RPS27L, SLC40A1, ATP2C1, NFE2L2, RAB26, SIK3, AREG, CD74, GNB5, VPS13B, UBR4, LRRC23, WDFY2, CBLB, QTMAN, RPL12, RIPK2, TSG101, MERTK, DNMBP, CLASP1, TBK1, UBE2E2, RPL8, JUN, MED13L, COL19A1, USPL1, CNOT6L, SERTAD3, CYB5A, S100A8, RPL34, HK2, PREX1, PHTF2, TSPO, NDUFA6, GLIPR1, KPNA1, XYLT1, RAD21, ST6GAL1, TUBB, NOTCH2, HLA-F, PLCG2, SEC24A, CD247, ETV3, ZBTB20, LGALS9, ATP6V0C, CCNL1, FCGR1A, PIK3R5, SDC3, RPL3, CHD2, CUL3, EEF1B2, BAZ1A, CTNND1, SEC24C, CCL3L1, JMY, NFAT5, C6orf62, PAM, LPAR6, LST1, JKAMP, IQGAP2, KDM6A, SLAIN2, RAD23B, SERPINB1, MORC3, SP100, HSPB1, RIT1, TGFBR1, DCTN4, EPC1, LFNG, ME1, TMSB4X, ITPRID2, RPL23A, CD93, SYK, KAT2B, CEP120, CREM, RACK1, EREG, UBL3, FURIN, REPS2, BRAF, VOPP1, TGM2, RABGEF1, VPS26A, FCGR2A, PGLYRP1, PPP2R5C, PHF12, EXOC4, CNOT2, SWAP70, USP9X, GNAI2, THUMPD1, MAPK6, ARID5A, RUNX2, APOBEC3A, CTSL, DACH1, AUTS2, CERS6, POR, AP1G1, APBB1IP, EPN2, NOP10, SLC30A1, MRC1, HDAC2, CALM3, PCYT1A, DOCK10, LRPAP1, ANK3, AP3B1, IGSF6, C2CD3, DUSP1, SLC25A51, RAF1, APOC1, KIAA0930, CD37, HDAC9, INHBA, IQCE, RNF145, DISC1, B2M, IRAK2, MTMR3, TUT4, RHOB, SUZ12, CDADC1, RAB3GAP1, UPP1, CTSZ, STIM2, ANKDD1A, SAMD8, WDR48, GPX4, TLR2, GCH1, SRGAP2B, AKIRIN1, ANKRD12, MAPKAPK3, XRN2, ABCG1, ZNF622, PHC2, ATL2, RC3H2, SMAD2, AZIN1, LGALS1, RELB, TM4SF19, RHOQ, MAP4K5, RETN, PLXDC2, MPEG1, LCLAT1, PELI2, TOP1, JAK1, DDX17, FAM120A, HNRNPU, GRN, DUSP2, RBM5, ZDHHC17, IST1, DDX5, CD53, ARHGAP18, WDR20, ARPC5, CD82, CYRIB, CAMLG, LITAF, TUBA1B, TMEM71, MT-ND3, RNH1, ARIH1, RIN2, COPE, CDYL, B3GNT2, COX6A1, PLAGL1, STAT3, MBNL1, OXSR1, RBFA, PI4K2B, TRNAU1AP, KLHL5, SYS1, CHLSN, PIM3, ZFP36, CXCL12, CYP4F3, SEPTIN2, KYNU, SLC10A3, RPLP1, HERPUD1, PNPLA2, DAB2, SAMHD1, PDE4C, KRAS, ZMAT1, LPP, RPL7A, BRWD3, UBE2R2, ENTPD4, RSAD2, GGA2, NAGLU, KCNQ5, APH1A, S100P, SNX14, HMGN2, CSGALNACT2, LTF, CCNK, PIK3CG, ZC3HAV1, SS18, KLF13, PTGR1, SCLT1, VAV1, COX4I1, SATB1, CMAS, STK40, FIS1, MYO9B, FNBP4, AHCYL2, HLA-DQA2, RAPH1, TCN2, ZDHHC20, SMPDL3A, WARS1, BORCS5, AAGAB, IL6R, PRKDC, CCSER2, STK17B, USP32, TXNDC17, ST6GALNAC3, ARHGAP26, MTX1, IPO5, SSBP3, FNTA, BNIP3L, PPP2R2A, CSRNP1, MT1M, LILRB2, RXRA, VPS37B, UBE2E1, CHD7, GNG2, SRSF5, PEX11G, MGST3, RER1, RNF19B, MGST1, FGR, DYSF, UTRN, ZMYM2, CLEC2B, PRPF39, CDC14A, VPS8, HLA-DPB1, MB21D2, PHIP, NLRP1, ACOT13, RPL41, CCDC152, SWT1, KDM6B, GAS7, TNFAIP8, WDFY1, GPBP1, SEC23A, CEP350, OTUD4, SNRPF, ITGAX, LAPTM4A, AIF1, ARPP19, ZDHHC7, AREL1, IER5L, SKIL, TMEM154, ARFGEF1, FAM13B, LEPROTL1, CSNK1D, PLAC8, AFF3, MCUB, LCN2, CTBP2, RASA2, ITGA4, ADD3, RAB11A, VSIG4, C3AR1, BID, MIDN, UBE2D1, PCNP, MT1F, SREBF2, GLRX, PLSCR1, BLVRB, RPS6KA3, CAPZB, UBR2, NUPR1, CLEC12A, TGFBR2, AGPAT2, HLA-DQA1, TMEM176B, MRPS16, IL18R1, STAT4, IFNGR2, DDT, VAC14, ATP6V1A, CAPZA2, DOCK8, CSDE1, RCC2, VCAN, S100A10, RPL13A, HERC5, RAN, SUGT1, RPS12, FGD4, PRP4K, LPCAT1, RILPL2, USP8, ZBTB4, GAB2, TVP23C, CDKL5, CDC123, CTSD, MT-CO3, FBXO33, ANXA2, NBN, PCBP3, ESF1, NBR1, RLF, CEP170, SLC12A6, SDCBP, CXCL3, BCL6, SHOC2, UXT, MGRN1, KMT2A, SELENOK, DDX6, TLN1, ARID4A, RCOR3, PDS5B, PPA1, IFITM2, SMARCC1, GYS1, CELF1, STAG1, RAB7B, COX5B, EEF1A1, UQCRQ, DENND4C, AFTPH, TLE1, KLHL6, HIPK2, TES, ATG4B, HSPA6, ZNF106, ARRDC3, HLA-DPA1, TAB2, ANKH, FGFR1OP2, NCLN, ANXA5, CMIP, SCAMP1, ZFAND6, ZBTB16, SARAF, CFLAR, PPP3CC, ATIC, EIF2S3, CHST11, MAP4K4, FCAR, PSEN1, ATF7IP, BLTP1, RHOG, CEP164, TOR1AIP1, FADS1, IFI30, FNIP1, ANO6, NEK7, GTF2H5, APIP, WTAP, SLC25A13, NIPBL, RASA1, SNX25, ITPKB, DENND1A, RASSF2, THEMIS2, RAB21, CDR2, MAP2K1, TMEM147, ETS1, KLF6, RPLP2, NFXL1, UBN1, RFTN1, KCNJ15, ATP6V0B, RHOH, TAF2, GALNT2, OGT, PRKAR1A, AKR1B1, ST3GAL1, HIVEP2, TM9SF3, VTI1A, PLCL2, PATL2, TYROBP, TNFRSF10D, EIF1, USP3, ENO1, TP53INP2, SERP1, TANK, SMC5, RPRD1B, CDKAL1, RNF11, SNW1, C1QB, MTMR4, LMBR1, TCF7L2, TMUB2, TNPO1, APC, CTSC, RIPOR2, PRRC2B, LAMP2, PPIF, AHCTF1, CDK19, MRPS11, STX5, ETFB, EZR, DENND4A, TIMM8B, SH3BP5, NUAK2, MX2, MAPK8, LGMN, ARHGAP35, ADAR, GLA, NR4A2, ZFP36L1, LATS2, GABARAPL2, ZBTB7A, IRF2BP2, UBXN7, DUSP6, IKBIP, ZNFX1, NCKAP5, ATP11A, MT1X, GOLM2, ZSWIM6, MYL12A, SESTD1, TOP2B, NF1, PILRA, UBB, CD52, SYAP1, HSPH1, DCTPP1, CINP, MBD1, RALGAPA2, BAZ2A, DAPP1, TP53INP1, CARD19, SBF2, ATP11C, HMOX1, MBOAT7, DDHD2, UBAP1, NCOA1, OGFRL1, TMCC1, KLF12, CAST, MT2A, FBXO7, GABARAPL1, RPL28, ARHGAP5, MANBA, ANKUB1, GOLGB1, RAB42, NARS1, IFITM3, ETV6, PAK1, RPS19, NT5C2, ARID3B, FOXO1, CRYBG1, ZC3H12D, ACP5, EML4, HNRNPL, ZC3H13, FMR1, CDK14, VEGFA, CKLF, VAMP5, RAP2C, BBC3, TIMP1, RPLP0, KANSL1, PUM2, PSME1, CHKA, MCTP1, KIAA1217, WDR45B, SLC39A11, RICTOR, MRPL52, PGAM1, FBXW7, EPS8, RPS18, ANKRD11, TAF1, SCFD1, ACSL4, KHDRBS2, HLA-A, HLA-DRB5, TAPT1, PSAP, LPGAT1, GPATCH8, ZFAND5, CHIC2, FAM91A1, GADD45B, KMT2C, ATP5MC3, GAK, RERE, BICRAL, SLC7A11, CPNE8, HERC1, USP22, AP2B1, HSPA1B, ACAP2, UBALD2, RB1, STON2, CRK, IPMK, RASSF3, ZRANB1, H2AX, CES1, CXCL8, RNGTT, PRKAG2, VAMP8, GCA, MAP3K2, ZNF267, RNF19A, ERBIN, FPR1, OXR1, TBL1X, TOX4, CCNH, FABP5, PCGF5, TET2, EPHB1, PABPC1, EXOC6B, RCAN1, NT5C3A, VPS13D, KLHL24, FOLR3, NDUFS5, SIAH2, MAN2A1, KANSL1L, CISD2, PAG1, GSTO1, GCHFR, PDCD4, TMEM170B, PSPC1, PLEKHO1, FAM169A, MME, VPS29, ZNF652, TMEM65, ITM2B, PRMT9, WWP2, EPAS1, PLIN2, IRS2, FCHSD2, CDC42SE2, PKN2, JUND, NCOA3, ARFGAP3, CD99, PER1, CD7, ZNF394, LSP1, ITCH, CCDC85B, ADNP, SLC22A15, CAMK1, EPHX1, TMEM26, XAF1, IL18RAP, RNF144B, GAR1, CNOT8, CREG1, HYCC1, PIK3IP1, PHF1, ATP2B1, SPAG9, SUSD6, NME2, PDPK1, CISD3, MAP3K20, INSIG1, S100A9, SLC71A2, ZBTB21, BSCL2, RP2, FLOT1, ARG1, PLEKHA2, PLTP, CLIC4, FBXL5, HLA-DRA, RBP4, KCTD12, ENTPD1, PDK4, ZNF385A, PSME3, RAPGEF2, LENG8, CMTM2, MRPS35, RNF24, MFN1, TPRA1, TFEC, DNAJC7, CD274, DCUN1D2, ARL15, EIF3F, RASSF4, DCXR, TYMP, KDM2A, TRAF3, ARID2, RPL4, MLEC, DSCAM, HIF1A, HBA2, MKLN1, TNFAIP3, PLCB1, FAU, FMNL1, HS3ST2, COX5A, MAN2A2, OSBPL2, TCEAL4, CNPPD1, RNF166, PRKCA, MMP8, RNF213, ARHGAP30, NOTCH1, IFRD1, RSL24D1, BAG3, MARCKS, EAF1, C5AR1, REEP5, CD151, ERLEC1, RRAGA, IFITM1, LBR, PLEKHM2, AMPD3, RPL17, POU2F1, SUPT6H, SAT1, SFT2D2, CYRIA, AGFG1, UBE2D3, GPR183, CLEC7A, TMEM219, BRD1, PMEPA1, SEC16A, TIMD4, RPS29, SLC71A1, PRKX, RBMS1, MYCBP2, MRTFA, SESN1, PSMA7, FARP2, LRBA, TUBB4B, RPL27A, SLC44A2, DLG1, IRAK3, ARPC1A, S100A12, SRBD1, ARMC2, RPL35A, TRMT112, GNB1, RLIM, ANTXR2, ESCO1, PHACTR1, SLC8A1, VNN2, SERTAD2, EEPD1, IL1R2, PTAR1, CD9, SDS, DDR2, ERC1, TALDO1, BRD4, PPP1CB, R3HDM4, SIN3B, ZNF644, MAPK1IP1L, HSPA8, MYDGF, PIKFYVE, SNRK, DOCK2, FGL2, TNFSF13, TAF7, TTLL5, TMEM131L, UBXN2B, EIF4A1, CLIC1, DHDH, HBA1, BOD1L1, ABLIM1, CR1, SLC30A7, PTPN12, ORAI1, COX14, RPL10, BNIP2, PTBP2, FYB1, TPST1, ARF6, RCSD1, NSUN3, SORL1, SELENOP, ZNF791, TENT2, IFI44L, MYO1F, PPP2R2D, IGF1R, ATP10A, RNF130, P2RY8, NDUFAF8, DDX3Y, ITGAL, PTPN1, CD4, RPS8, ZNF292, CCL2, PTPRM, CNTRL, CREBRF, SPP1, GNA13, CHD1, CEBPD, GOLPH3, PGS1, PAPOLA, ALKBH7, RNASET2, CREB5, ANKRD33B, CPM, ABCA1, NENF, BCAS3, P2RX4, CASP4, IDS, KBTBD2, SEMA4D, IFIT3, LPIN2, APPL1, TMBIM4, FOXN3, FN1, AP1S2, SCPEP1, RRP15, RFFL, RPS4Y1, GPNMB, NDUFB8, LRMDA, RRP12, SEC14L1, UST, FTH1, FAM3C, RIGI, EMILIN2, CARMIL1, TMEM140, MT1E, CD63, MNDA, TFRC, ZFAND3, ATF6, DOCK3, ZNF207, GIGYF2, TAGAP
Column: 40364_2026_936_MOESM24_ESM.xlsx-巨噬CD163postive-gene

Paper: PMC13330286 (part 3 of 4)
